Paper: PMC10996668 (part 5 of 7)
Source: Rummagene, which extracts columns of genes from supplementary tables. Genes are given as human symbols even where the study used another organism, and not in the table's order.

Column: media-16.xlsx-SuppTable13a_OPC_findMarker-Gene
Genes (1579): AASS, ABCA1, ABCC8, ABHD2, ABI1, ABLIM1, ABLIM3, ABR, ABTB2, ABTB3, ACACA, ACAN, ACAP2, ACBD6, ACER3, ACTN2, ACTN4, ACTR3, ACYP2, ADAM12, ADAM22, ADAM23, ADAMTS17, ADAMTS6, ADAMTS9, ADARB2, ADCY2, ADCY8, ADD3, ADGRB3, ADGRG1, ADGRL3, ADGRV1, ADK, ADRA1A, AFAP1, AFAP1L2, AFDN, AFF3, AGAP1, AGBL4, AGMO, AGO2, AGO3, AHCYL1, AHCYL2, AHI1, AIG1, AJAP1, AKAP12, AKAP13, AKAP19, AKAP6, AKAP9, AKT3, ALCAM, ALDH1L1, ALK, AMPH, AMZ1, ANK2, ANK3, ANKFN1, ANKH, ANKIB1, ANKRD10, ANKRD12, ANKRD17, ANKRD20A1, ANKRD26, ANKRD28, ANKRD30BL, ANKRD36, ANKRD36C, ANKRD44, ANKRD55, ANKS1B, ANKUB1, ANO4, ANO5, ANTXR1, ANXA5, AOPEP, APBA1, APBA2, APBB2, APC, APCDD1, APOL2, APP, ARAP2, ARB2A, ARFGEF3, ARGLU1, ARHGAP10, ARHGAP21, ARHGAP22, ARHGAP26, ARHGAP31, ARHGAP32, ARHGAP42, ARHGAP5, ARHGEF11, ARHGEF12, ARHGEF3, ARHGEF4, ARHGEF7, ARID1A, ARID1B, ARID2, ARID4B, ARID5A, ARID5B, ARIH1, ARL15, ARL4C, ARMC8, ARNT2, ARPP21, ASAP1, ASAP3, ASCC3, ASCL1, ASIC2, ASPH, ASTN1, ASTN2, ASXL1, ASXL3, ATAD2B, ATAD5, ATE1, ATF7IP, ATG7, ATP10B, ATP11A, ATP13A3, ATP13A4, ATP1B2, ATP2B1, ATP2B4, ATP8A1, ATP9B, ATRNL1, ATXN1, ATXN10, AUTS2, AVL9, B2M, B3GAT1, B4GALT5, BAALC, BABAM2, BACH1, BACH2, BARD1, BASP1, BAZ2B, BBS2, BBS9, BBX, BCAN, BCAS1, BCAS3, BCAT1, BCHE, BCKDHB, BCL2L14, BCL6, BCR, BDP1, BEST3, BICD1, BIRC6, BLTP1, BLTP3B, BMP7, BMPER, BMPR1A, BPTF, BRAF, BRD10, BRD4, BRINP1, BRINP2, BRINP3, BRIP1, BRWD1, BRWD3, BTBD9, BTG2, BTRC, C10orf90, C1QL1, C1orf198, C1orf21, C2CD5, C3orf70, CA10, CABIN1, CABLES1, CACNA1A, CACNA1B, CACNA1C, CACNA1D, CACNA1E, CACNA2D1, CACNA2D3, CACNB2, CACNG4, CACNG5, CADM1, CADM2, CADPS, CALCRL, CAMK2D, CAMSAP2, CAMTA1, CAPN2, CAPS2, CARS1, CASK, CAST, CBFB, CBLB, CCDC126, CCDC14, CCDC146, CCDC50, CCDC7, CCDC91, CCND2, CCNH, CCNL1, CCPG1, CCSER1, CCSER2, CD47, CD59, CD81, CD82, CDC14B, CDC42BPA, CDC42SE1, CDC7, CDH10, CDH11, CDH13, CDH18, CDH19, CDH2, CDH20, CDH4, CDK13, CDK14, CDK19, CDK6, CDKAL1, CDYL, CEBPD, CECR2, CELF2, CELF4, CENPK, CENPP, CEP170, CEP192, CEP350, CEP85L, CERS6, CFTR, CGGBP1, CHCHD3, CHD6, CHD7, CHD9, CHKA, CHL1, CHRM3, CHST11, CHST3, CHST8, CHST9, CHSY1, CIT, CLASP1, CLASP2, CLDN12, CLEC16A, CLIC4, CLIP1, CLIP2, CLIP4, CLVS1, CMIP, CMSS1, CNN3, CNNM2, CNOT2, CNOT4, CNTLN, CNTN1, CNTN3, CNTN4, CNTN5, CNTNAP2, CNTNAP5, COA1, COBL, COG5, COG7, COL11A1, COL9A1, COMMD1, COMMD10, COP1, COPA, CPEB2, CPEB3, CPEB4, CPNE8, CPSF6, CRACD, CRACDL, CRADD, CRB1, CREB5, CREM, CRISPLD2, CRLF3, CRPPA, CRY1, CSGALNACT1, CSGALNACT2, CSMD2, CSMD3, CSNK1A1, CSPG4, CSRNP3, CTDSPL, CTNNA1, CTNNA2, CTNNA3, CTNND2, CTTNBP2, CUL1, CUX1, CUX2, CWC27, CYFIP2, CYP7B1, CYRIB, DAB1, DACH2, DAPK1, DBI, DCC, DCLK2, DCUN1D4, DDAH1, DDX17, DDX5, DENND1A, DENND4A, DENND5A, DENND5B, DGKB, DGKG, DGKH, DGKI, DHX15, DIAPH2, DIP2B, DIP2C, DIPK1A, DISC1, DLC1, DLG1, DLG2, DLG5, DLGAP1, DLGAP2, DLGAP4, DMD, DMXL2, DNAAF9, DNAH11, DNAH7, DNAJC6, DNER, DNM3, DOCK1, DOCK10, DOCK3, DOCK4, DOCK5, DOCK7, DOCK9, DOK6, DPF3, DPH6, DPP10, DPY19L1, DPY19L2, DPY19L3, DPYD, DPYSL3, DSCAM, DSCAML1, DST, DTNA, DTNB, DTNBP1, DYM, DYNC1I1, DYRK1A, DZIP1, EDIL3, EEA1, EEF2K, EGFR, EHBP1, EHMT1, EIF4G3, ELF2, ELL2, ELMO1, ELMOD1, ELP4, EMILIN2, EML5, EML6, ENAH, ENO1, ENOX1, ENOX2, EPB41L2, EPB41L4A, EPB41L4B, EPC2, EPHA5, EPHA6, EPHB1, EPN2, ERBB4, ERBIN, ERC1, ERC2, ERCC6L2, ERI3, ESRRG, ESYT2, ETV1, ETV5, ETV6, EVI5, EXOC4, EXOC6, EXOC6B, EXT1, EYA2, F3, FABP5, FAF1, FAM110B, FAM120B, FAM135A, FAM135B, FAM13A, FAM13B, FAM13C, FAM168A, FAM20C, FAM221A, FANCC, FANCL, FAR2, FARP1, FARS2, FAT3, FBN1, FBXL17, FBXL4, FBXL5, FBXL7, FBXO11, FBXO31, FCHSD2, FEM1C, FER, FERMT1, FERMT2, FGF12, FGF14, FGF2, FHIT, FHOD3, FIGN, FILIP1L, FKBP5, FLRT2, FMN2, FMNL2, FMNL3, FNDC3A, FNDC3B, FOCAD, FOS, FOXJ3, FOXN2, FOXN3, FOXO1, FOXO3, FOXP1, FRMD4A, FRMD4B, FRMD5, FRY, FRYL, FSIP2, FTCDNL1, FTO, FUT8, FUT9, FXYD6, FYN, GAB1, GAB2, GABBR2, GABRB1, GABRB2, GAD1, GADD45A, GADD45B, GALNT10, GALNT13, GALNT17, GALNT2, GALNTL6, GALR1, GAP43, GAREM1, GARNL3, GDAP1, GFAP, GFPT2, GFRA1, GHR, GIGYF2, GLCCI1, GLDC, GLIPR1L1, GLIS3, GLRX, GLS, GLUL, GMDS, GNA12, GNAQ, GNG12, GNG2, GNG7, GNPTAB, GOLIM4, GOLM2, GPAT4, GPC5, GPC6, GPCPD1, GPD2, GPHN, GPM6A, GPM6B, GPNMB, GPR155, GPR158, GPR17, GRAMD1B, GRAMD1C, GRAMD2B, GRIA1, GRIA2, GRIA3, GRIA4, GRID1, GRID2, GRIK1, GRIK2, GRIK3, GRIK4, GRIN2A, GRIN2B, GRIP1, GRM3, GRM5, GRM7, GRM8, GSG1L, GSK3B, GTF2I, GTF2IRD1, GUCY1A2, H3-3B, HAP1, HAS2, HDAC4, HDAC8, HDAC9, HDGFL3, HECTD4, HECW1, HECW2, HELLS, HELZ, HEPN1, HERC1, HERC4, HIBADH, HIBCH, HIF3A, HIP1, HIP1R, HIPK2, HIVEP2, HIVEP3, HK1, HMBOX1, HMGN1, HNRNPA2B1, HNRNPC, HNRNPDL, HNRNPR, HNRNPU, HS6ST3, HSD17B12, HTRA1, IFFO1, IFI16, IGF1R, IGF2BP2, IGSF21, IGSF9B, IKZF2, IL1RAP, IL1RAPL1, IL6R, IL6ST, IL7, ILDR2, IMMP2L, INPP4B, INPP5F, INSYN2A, INTS10, INTS6, INVS, IQCJ-SCHIP1, IRS2, ITFG1, ITGA8, ITGB8, ITPKC, ITPR2, ITPRID2, ITSN1, IVD, JARID2, JAZF1, JMJD1C, JUN, JUNB, KALRN, KANK1, KANSL1, KANTR, KAT2B, KAT6A, KAT6B, KAZN, KCNAB1, KCNB2, KCNC1, KCND2, KCND3, KCNH1, KCNH8, KCNIP1, KCNIP4, KCNJ3, KCNJ6, KCNMA1, KCNMB4, KCNQ3, KCNQ5, KCNT2, KCTD16, KCTD3, KCTD8, KDM2A, KDM4C, KDM6A, KDM7A, KHDRBS2, KHDRBS3, KIAA0040, KIAA0586, KIAA1217, KIAA1328, KIAA1549L, KIAA1958, KIDINS220, KIF13A, KIF13B, KIF1B, KIF26B, KIF5C, KIRREL3, KIZ, KLF12, KLF15, KLHL1, KLHL24, KLHL28, KLHL32, KLHL7, KMT2C, KMT2E, KSR2, L3MBTL4, LAMA4, LAMP2, LARGE1, LCOR, LDB2, LDLRAD3, LDLRAD4, LHFPL6, LIFR, LIMCH1, LIMD1, LIMS1, LMO2, LNX1, LPIN1, LPP, LRBA, LRCH1, LRFN5, LRIG1, LRMDA, LRP4, LRP6, LRRC7, LRRFIP1, LRRK2, LRRN1, LRRTM3, LRRTM4, LSAMP, LUC7L3, LUZP2, LYRM4, LYST, MACF1, MACROD2, MAGI1, MAGI2, MAGI3, MAK, MAML2, MAMLD1, MAP2, MAP2K4, MAP2K5, MAP3K1, MAP3K14, MAP3K5, MAP4K3, MAP4K5, MAP7, MAPK10, MAPK1IP1L, MAPK8, MAPKAP1, MAPT, MARCHF1, MARCHF3, MARCHF6, MARCKS, MARK1, MARK3, MAST4, MATN2, MBD5, MBNL1, MBNL2, MBOAT2, MBP, MCF2L2, MCTP1, MDGA2, ME1, MED12L, MED13, MED13L, MEF2C, MEGF10, MEGF11, MEIS2, METTL15, MFAP3L, MGA, MGAT4C, MGAT5, MGST1, MIB1, MICAL3, MITF, MKLN1, MKRN3, MLLT10, MLLT3, MMD2, MMP16, MMS22L, MNAT1, MOB3B, MON2, MPDZ, MPPED2, MPZL1, MROH9, MRTFB, MSI2, MSRA, MT-ATP6, MT-CO1, MT-CO3, MT-ND1, MT-ND2, MT-ND3, MT1X, MTA3, MTCL2, MTERF1, MTHFD1L, MTM1, MTMR1, MTMR3, MTMR7, MTSS1, MTSS2, MTX2, MXI1, MYCBP2, MYO10, MYO16, MYO5A, MYO6, MYO9A, MYT1, MYT1L, NAALAD2, NAALADL2, NALCN, NALF1, NAP1L1, NAV1, NAV2, NAV3, NBAS, NBEA, NCALD, NCAM1, NCAM2, NCKAP1, NCKAP5, NCOA1, NCOA2, NCOR2, NDFIP1, NEBL, NECTIN3, NEDD9, NEGR1, NEK1, NEK6, NEK7, NELL1, NEO1, NETO1, NEURL1B, NF1, NFASC, NFAT5, NFE2L2, NFIA, NFIB, NFKB1, NHSL1, NIPBL, NKAIN2, NKAIN3, NLGN1, NLGN4X, NLGN4Y, NLK, NOL4, NOS1, NOS1AP, NOTCH2, NOVA1, NPAS2, NPAS3, NPTX2, NR3C1, NR3C2, NRCAM, NRDC, NRF1, NRG2, NRG3, NRIP1, NRXN1, NRXN3, NSD3, NSG2, NSMCE2, NTNG1, NTRK2, NTRK3, NUMBL, NUP58, NXPH1, OLIG1, OPHN1, OSBPL10, OSBPL6, OSMR, OTUD7A, OXR1, P2RX7, P2RY14, P4HA1, PAFAH1B1, PAK2, PAK3, PALLD, PAM, PAMR1, PAN3, PAPPA, PARD3, PARD3B, PARP8, PARP9, PAXBP1, PBX1, PBX3, PCCA, PCDH11X, PCDH11Y, PCDH17, PCDH7, PCDH9, PCGF5, PCLO, PCM1, PCMTD1, PCMTD2, PCNX1, PCNX2, PCSK2, PCSK5, PCSK6, PDE1C, PDE3A, PDE4B, PDE4D, PDE4DIP, PDE5A, PDE7B, PDGFC, PDGFRA, PDK4, PDLIM5, PDPN, PDS5B, PDXDC1, PDZD2, PDZRN3, PDZRN4, PEAK1, PELI2, PEX5L, PFKFB3, PGAP1, PGCKA1, PHACTR1, PHACTR3, PHC2, PHF14, PHF21A, PHIP, PHKB, PHLDB1, PHLPP1, PHYHIPL, PIAS2, PIBF1, PICALM, PID1, PIGC, PIK3C3, PIK3R1, PIP4K2A, PITPNC1, PKD2, PKNOX2, PKP4, PLAAT1, PLAT, PLCB1, PLCB4, PLCE1, PLCL1, PLD5, PLEKHA1, PLEKHA2, PLEKHA5, PLEKHH2, PLEKHM2, PLOD2, PLP1, PLPP3, PLPP4, PLPPR1, PLPPR5, PLXDC1, PLXDC2, PLXNA4, PMP2, PMP22, PNPLA7, POLA1, POLR2F, POU2F1, POU6F2, PPA2, PPFIA2, PPFIBP1, PPFIBP2, PPM1B, PPP1R12A, PPP1R12B, PPP1R16B, PPP1R9A, PPP2CB, PPP2R2A, PPP2R2B, PPP2R2C, PPP3CA, PPP3CC, PPP6R3, PREX1, PREX2, PRICKLE2, PRIM2, PRIMA1, PRKACB, PRKCA, PRKCE, PRKD1, PRKG1, PRKG2, PRKN, PROM1, PROS1, PRRC2B, PRRC2C, PRRX1, PRSS48, PRTFDC1, PRUNE2, PSAP, PSPC1, PTBP2, PTBP3, PTEN, PTK2, PTMA, PTN, PTPN13, PTPN4, PTPRA, PTPRD, PTPRE, PTPRG, PTPRJ, PTPRK, PTPRM, PTPRN2, PTPRO, PTPRT, PTPRZ1, PUM2, PURG, PXK, PYGL, QKI, QTMAN, R3HDM1, RAB10, RAB11A, RAB27B, RAB31, RAB3IP, RAB40B, RAB5A, RAB6A, RAB7A, RAB8B, RABGAP1, RABGAP1L, RAD18, RAD51B, RALGAPA1, RALGAPA2, RALGDS, RALGPS2, RALYL, RANBP17, RAP1A, RAPGEF2, RAPGEF4, RAPGEF5, RASA1, RASA3, RASAL2, RASGRF2, RBBP6, RBFOX1, RBFOX2, RBM26, RBM33, RBMS1, RBMS3, RBPJ, RCAN2, RCOR3, RDH10, RDX, REDIC1, REEP3, RELL1, REPS1, REPS2, RERE, RETREG1, REV3L, RFC3, RFTN2, RFX3, RFX4, RFX7, RGMA, RGS7, RHBDL3, RHOBTB3, RHOU, RICTOR, RIMS1, RIMS2, RIN2, RIT2, RLF, RNF130, RNF144A, RNF150, RNF157, RNF180, RNF216, RNGTT, ROBO1, ROBO2, RORA, RPL13, RPRD2, RPS6KA2, RPS6KA3, RTN1, RTN4, RUFY3, RUNX1T1, RYR2, RYR3, S100B, SAMD4A, SAMD4B, SAMD8, SAMHD1, SASH1, SBF2, SCAF11, SCAF8, SCAPER, SCARB2, SCD5, SCFD2, SCG2, SCMH1, SCN1A, SCN2A, SCN3A, SCN8A, SCN9A, SCRG1, SCYL2, SDC3, SDCCAG8, SDK1, SEMA3E, SEMA5A, SEMA5B, SEMA6A, SEMA6D, SENP6, SENP7, SEPTIN10, SERGEF, SERINC5, SESTD1, SETBP1, SETD5, SEZ6L, SFPQ, SGCD, SGCE, SGCZ, SGIP1, SGK1, SGK3, SGMS1, SH3D19, SH3KBP1, SH3PXD2B, SH3RF3, SHANK2, SHC3, SHISA6, SHISA9, SHOC1, SHPRH, SHROOM4, SHTN1, SIK3, SIPA1L1, SIPA1L2, SIRT2, SLAIN1, SLC1A1, SLC1A2, SLC1A3, SLC22A23, SLC24A2, SLC24A3, SLC25A12, SLC25A37, SLC2A13, SLC2A3, SLC35D4, SLC35F1, SLC35F3, SLC35F5, SLC38A1, SLC44A1, SLC44A5, SLC4A10, SLC4A4, SLC6A1, SLC6A11, SLC8A1, SLC8A3, SLC9A9, SLIT2, SLITRK5, SMAD2, SMAP1, SMAP2, SMARCA1, SMARCA2, SMARCC1, SMC5, SMG6, SMOC1, SMYD3, SNAP25, SNAP91, SNCA, SNED1, SNX13, SNX25, SOBP, SORBS1, SORBS2, SORCS1, SORCS2, SORCS3, SOS1, SOS2, SOX4, SOX5, SOX6, SOX8, SPAG16, SPARCL1, SPART, SPATA12, SPATA6, SPATS2L, SPECC1, SPIDR, SPIRE1, SPOCK1, SPOCK3, SPON1, SPPL3, SPRED1, SPRED2, SPRED3, SPRY4, SPSB4, SPTBN1, SRGAP2, SRGAP3, SRPX, SRRM4, SRSF7, SSBP2, SSH2, ST3GAL6, ST6GAL1, ST6GAL2, ST7, ST8SIA1, STAG1, STAT1, STAT3, STAT5B, STAU2, STK3, STK32A, STK32B, STK39, STRADB, STRN3, STX8, STXBP5, STXBP5L, STXBP6, SUCLG2, SULF2, SUMF1, SUPT3H, SUSD4, SUSD6, SYN3, SYNE1, SYT1, SYT16, SYT17, TAB2, TACC2, TAF15, TAF1D, TAFA1, TAFA2, TAFA5, TANC1, TANC2, TBC1D32, TBC1D5, TBCK, TBL1X, TBL1XR1, TCF12, TCF4, TCF7L2, TDRD3, TEAD1, TENM1, TENM2, TENM3, TENM4, TENT2, TET2, TGFBR3, THRB, THSD7A, TIAM1, TIAM2, TIMP3, TJP1, TLE4, TLN2, TMCC1, TMCC3, TMED10, TMEFF2, TMEM108, TMEM117, TMEM131, TMEM132B, TMEM132C, TMEM132D, TMEM135, TMEM163, TMEM178B, TMEM232, TMOD1, TNC, TNFRSF1A, TNFSF13B, TNIK, TNK2, TNKS, TNR, TNRC6A, TNRC6B, TNRC6C, TNS1, TNS3, TOP1, TOX, TPST1, TRA2A, TRA2B, TRAK1, TRAPPC9, TRERF1, TRIM2, TRIM24, TRIM33, TRIM44, TRIM9, TRIO, TRIP12, TRPC1, TRPM3, TRPS1, TSBP1, TSC22D1, TSHR, TSHZ1, TTBK2, TTC17, TTC19, TTC28, TTC6, TTLL7, TTN, TUBA1A, TULP4, UBAP2, UBASH3B, UBE2D3, UBE2E1, UBE2E2, UBE2E3, UBE2G2, UBE3A, UBE3C, UBE3D, UBE4B, UBL3, UBR1, UBR2, UBR3, UBR5, UBXN4, UGGT2, UGP2, UHRF2, UNC13C, UNC5C, UNC5D, UNC79, UNC80, UPP2, USP24, USP25, USP34, USP54, USP9Y, UST, UTRN, UTY, UVRAG, VAT1L, VAV2, VCAN, VEGFA, VGLL4, VPS13B, VPS41, VPS54, VTI1A, VWA8, VWC2, WAC, WDFY2, WDFY3, WDR11, WDR7, WDR70, WIPF1, WLS, WNK1, WNK2, WNK3, WSB1, WWOX, WWP1, WWP2, XKR4, XKR6, XRCC5, XRN1, XYLT1, YBX3, YLPM1, ZBTB16, ZBTB20, ZBTB35, ZCCHC24, ZCCHC7, ZDHHC14, ZDHHC21, ZEB1, ZEB2, ZFAND3, ZFAND6, ZFHX3, ZFHX4, ZFP36, ZFP36L2, ZFPM2, ZFR, ZHX2, ZMIZ1, ZMYM2, ZMYM4, ZNF148, ZNF207, ZNF248, ZNF280D, ZNF292, ZNF365, ZNF385B, ZNF385D, ZNF407, ZNF438, ZNF462, ZNF518A, ZNF521, ZNF532, ZNF608, ZNF609, ZNF638, ZNF644, ZNF678, ZNF704, ZNF708, ZNF721, ZNF804A, ZNF827, ZNRF2, ZNRF3, ZSWIM6

Column: media-16.xlsx-SuppTable13b_OPC_RHIvCtrl-Gene
Genes (290): ABCC8, ABR, ACSL3, AFAP1, AHCYL1, AHI1, AKAP12, ALDH1L1, ALK, AMZ1, ANK2, ANKRD10, ANKRD36C, ANKUB1, ANTXR1, APBA2, APP, ARHGAP21, ARHGAP22, ARHGEF3, ARID5A, ARL17B, ASH1L, ASIC2, ATP1B2, ATP2B4, ATXN1, BAALC, BABAM2, BACH1, BACH2, BCAN, BCL2L14, BCL6, BEST3, BRD4, C1QL1, CACNA1A, CACNA1C, CACNG5, CALCRL, CAMK2D, CAMTA1, CCSER1, CDC14B, CDKL1, CDYL, CHL1, CHST8, CHST9, CIT, CLEC16A, CLIC4, CLIP2, CSMD2, CSPG4, CTNNA1, CTNNA3, DENND4A, DGKG, DIP2C, DNAAF9, DNAJC6, DNM3, DOCK1, DOCK4, DOCK5, DOCK7, DPY19L1, DPYSL3, DST, DYNC2I1, EEF2K, EHBP1, ELF2, ELL2, EPC2, EPN2, ERC2, ETV6, FAM120B, FAM20C, FEM1C, FERMT1, FGF12, FGF14, FILIP1L, FKBP5, FMNL3, FOXJ3, FOXO1, FRMD4B, GABRB1, GAD1, GADD45B, GFAP, GLDC, GLG1, GNA12, GNG12, GNG7, GNPTAB, GOLM2, GPC6, GPNMB, GPR158, GPR17, GRAMD1C, GRAMD2B, GRIK3, GSG1L, GTF2IRD1, HAP1, HDAC4, HECTD4, HIF3A, HIP1, HMBOX1, IFI16, IGF1R, IGSF9B, IL1RAP, IL6ST, INPP5F, ITGA8, ITPKC, KALRN, KAT2B, KCND3, KCNIP1, KCNMB4, KCTD3, KDM7A, KIAA0040, KIAA1958, KIF13A, KIF5C, KMT2C, L3MBTL4, LDLRAD3, LIMD1, LPP, LRRN1, LUZP2, LYST, MACF1, MAGI1, MAPK10, MARCKS, MATN2, MED13L, MEGF11, MKLN1, MMD2, MPZL1, MROH9, MSRA, MT-ATP6, MT-CO1, MT-CO2, MT-CO3, MT-CYB, MT-ND1, MT-ND2, MT-ND3, MT-ND4, MYO9A, NAV2, NCALD, NCOA1, NEBL, NFASC, NKAIN3, NOS1, NOVA1, NPAS2, NPAS3, NRG3, NRXN1, NRXN3, NSG2, OLIG1, OLIG2, OMG, OSMR, P2RY14, PAM, PARD3, PARP9, PCDH15, PCGF5, PCNX2, PDE5A, PDGFRA, PDZD2, PFKFB3, PHACTR3, PHC2, PHLDB1, PHYHIPL, PIGC, PIP4K2A, PITPNC1, PLPP4, PLPPR1, PMP2, PPP1R12A, PPP2R5C, PREX1, PREX2, PRICKLE1, PRKCA, PRRC2B, PRRC2C, PTN, PTPRJ, PTPRT, PYGL, RAB10, RAB3IP, RBFOX1, REDIC1, RERE, RETREG1, RFX3, RFX4, RHOBTB3, RNF157, RPL13, RPS6KA2, S100B, SAMD4A, SAT1, SCMH1, SDC3, SEZ6L, SGCD, SGIP1, SH3RF3, SHISA6, SHISA9, SHOC1, SIPA1L3, SLC1A1, SLC22A23, SLC24A2, SLC35D4, SLC9A9, SORBS1, SORCS1, SOX6, SPATA6, SPIDR, SPOCK1, SPRED1, ST6GAL1, STAT3, STAT5B, STK3, SUMF1, SYN3, TANC1, THSD7A, TIAM1, TIAM2, TLE4, TMEM132B, TMEM132C, TNIK, TPST1, TRIM9, TRIO, TTC6, UBASH3B, UBR5, UHRF2, UNC5D, VCAN, VEGFA, WDFY2, WLS, ZBTB16, ZDHHC14, ZFHX3, ZFPM2, ZHX2, ZMIZ1, ZNF292, ZNF608, ZSWIM6

Column: media-16.xlsx-SuppTable13c_OPC_CTEvCtrl-Gene
Genes (333): ADAM12, ADARB2, AFAP1, AGAP1, AGO2, AGPAT4, AKT3, ALK, ANK2, ANKRD11, ANKRD36, ANKRD36C, ANKRD44, ANKUB1, ANTXR1, APBA2, APCDD1, ARHGAP21, ARHGAP22, ARHGAP31, ARHGEF3, ARNT2, ASH1L, ATP13A4, ATP2B4, ATP9B, ATRNL1, ATRX, ATXN1, ATXN2, AUH, BABAM2, BACH1, BACH2, BAZ2B, BCAS3, BCL2L14, BCL6, BCR, BEST3, BMERB1, BPTF, C10orf90, CA10, CACNA1A, CACNA1C, CACNA2D3, CACNG5, CADM1, CAMTA1, CCDC146, CD81, CDC14B, CDH18, CDH20, CDK14, CDKL1, CECR2, CERS4, CGGBP1, CHL1, CHST11, CLASP1, CLEC16A, CLIP2, CNTN3, COBL, COL11A1, CPEB3, CRACD, CRISPLD2, CRLF3, CSGALNACT1, CSMD2, CTIF, CTNNA3, CUX1, DAB1, DENND2A, DGKG, DIP2B, DIP2C, DLG1, DNAAF9, DNAH11, DNM3, DOCK1, DOCK3, DOCK4, DOCK5, DOCK9, DPP6, DSCAML1, DST, DYNC2I1, EEF2K, EHBP1, EHMT1, ENSA, ERC1, ERCC6L2, ETV6, EVA1C, FAM120B, FAM193A, FARP1, FER, FGF14, FILIP1L, FKBP5, FMN2, FMNL3, FRMD4A, FRY, FSIP2, FYN, GHR, GLCCI1, GLG1, GNG7, GOLGA4, GOLGA8A, GOLGA8B, GPC6, GPI, GPR158, GRID1, GRIK3, GRIK4, GSG1L, GTF2I, GTF2IRD1, HDAC4, HDAC8, HECTD4, HECW1, HERC2, HIF3A, HIP1, HMGN1, HSD17B12, IGF1R, IGSF9B, ITGA8, ITM2B, ITM2C, ITPR2, KANK1, KANTR, KAT2B, KCND3, KCNIP1, KCNMA1, KCNQ3, KIAA1217, KIAA1958, KIF1B, KIZ, KLHL1, KMT2C, KSR2, L3MBTL4, LIFR, LIMD1, LPP, LRRFIP1, LRRN1, LUZP2, MACF1, MACROD2, MAP2K5, MAPT, MARCKSL1, MARK3, MAST4, MBD5, MCF2L2, MED13, MEGF11, MGLL, MGST1, MKLN1, MMD2, MPPED2, MROH9, MSI2, MT-CO1, MT-CO3, MT-ND1, MT-ND3, MTMR1, MTSS2, MYO9A, MYO9B, MYT1, NAALADL2, NALCN, NAV1, NAV2, NBEA, NCOA1, NCOR2, NEBL, NFASC, NFIA, NOVA1, NPAS2, NPAS3, NRCAM, NRG3, NT5E, NTRK3, OLIG1, OLIG2, OMG, P2RX7, P2RY14, PARD3, PCCA, PDE5A, PDGFRA, PDZD2, PEX5L, PGRMC1, PHACTR3, PHF14, PHLDB1, PIGC, PIP4K2A, PITPNC1, PLPP4, PNISR, PPM1B, PPP2R5C, PRKCA, PRKCE, PRKN, PRRC2C, PRSS48, PTN, PTPRE, PTPRJ, PTPRN2, PTPRZ1, RAB10, RAB11A, RAB31, REDIC1, RERE, RHBDL3, RIN2, RNF150, RNF157, RORA, RPS6KA2, RXRA, S100B, SAMD4A, SAMHD1, SASH1, SCAPER, SCRG1, SEMA6A, SGIP1, SGK1, SHOC1, SIPA1L3, SLAIN1, SLC1A1, SLC24A2, SLC6A1, SLC9A9, SMARCC1, SMOC1, SNAP91, SORBS1, SORCS1, SOX13, SPIDR, SPOCK1, SREBF2, SRRM2, SSH2, STAT5B, STK32A, STK32B, STRADB, STXBP5L, SUMF1, SYN3, SYNE1, TACC2, TAFA1, TAOK1, TBC1D14, TERF2IP, TIAM1, TIAM2, TLN2, TMEM132B, TMEM132C, TMEM132D, TMOD1, TNIK, TNKS, TNRC6A, TNRC6B, TNRC6C, TPST1, TRAPPC9, TRIM9, TRIO, TTC6, TTN, UBE4B, UBR2, UBR5, UPF3A, UTY, WDR59, WWOX, WWP2, XYLT1, ZBTB16, ZCCHC14, ZCCHC24, ZDHHC14, ZFPM2, ZHX2, ZMIZ1, ZMYND8, ZNF292, ZNF704

Column: media-16.xlsx-SuppTable13d_OPC_CTEvRHI-Gene
Genes (134): ADARB2, AFF3, AGAP1, AHCYL1, ANKRD10, ANKRD36, ANKS1B, APCDD1, ARHGEF3, ARPP21, ATP10B, ATP1B2, BAALC, BCL6, BEST3, C10orf90, C1QL1, CABLES1, CACNA2D3, CAMK2D, CD81, CDH20, CHST9, CLIC4, COBL, COL9A1, CTNNA3, DOCK10, DOCK5, DOCK9, DPY19L1, DSCAML1, EPN2, ETV6, FBXL7, FCHSD2, FEM1C, FERMT1, FHIT, FRMD4B, GADD45B, GFAP, GLCCI1, GNA12, GNPTAB, GOLGA8A, GPI, GPNMB, H3-3B, HAP1, HIP1, HIP1R, IL1RAP, KAZN, KCNIP4, KIF13A, KIF1B, KLF12, KLHL1, LDLRAD4, LIFR, LRP4, MAGI1, MAP2, MFAP3L, MMD2, MPPED2, MT-CO2, MT-CO3, MT-ND4, MTSS1, MTSS2, MYO5A, MYT1, NAALADL2, NAV1, NCOA1, NRXN3, OPHN1, P2RX7, PDZD2, PEAK1, PEX5L, PHC2, PHLPP1, PIGC, PITPNC1, PLCB1, PLPP4, PMP2, PPP2R2B, PREX2, PRICKLE1, PRKN, PTPRT, RAB3IP, RBFOX1, RFX4, RHOBTB3, RIN2, SAMD4A, SAMHD1, SCN1A, SDC3, SEZ6L, SGCD, SGK1, SH3D19, SHISA9, SLC24A2, SMOC1, SORBS1, SOX6, SPARCL1, SPATA6, SPRED1, SREBF2, ST6GAL1, STAT3, TANC1, TAOK3, TIMP3, TMEM163, TNK2, TNS3, TPST1, TRIM44, UBASH3B, USP24, VCAN, VEGFA, XYLT1, ZCCHC24, ZSWIM6

Column: media-16.xlsx-SuppTable13e_OPC_CTERHIvCtrl-Gene
Genes (248): ABCC8, ADAM12, AFAP1, AHCYL1, AHI1, AKAP12, AKT3, ALDH1L1, ALK, ANK2, ANKRD10, ANKRD36C, ANKUB1, ANTXR1, APBA2, ARHGAP21, ARHGAP22, ARHGEF3, ASH1L, ASIC2, ATP2B4, ATXN1, BAALC, BABAM2, BACH1, BACH2, BCAN, BCL2L14, BCL6, BCR, BEST3, BPTF, BRD4, CACNA1A, CACNA1C, CACNG5, CALCRL, CAMK2D, CAMTA1, CCDC146, CCSER1, CDC14B, CDK14, CDKL1, CGGBP1, CHL1, CHST8, CLEC16A, CLIC4, CLIP2, CNTN3, COBL, CRISPLD2, CSMD2, CSPG4, CTNNA1, CTNNA3, CUX1, DGKG, DIP2C, DNAAF9, DNM3, DOCK1, DOCK3, DOCK4, DOCK5, DOCK7, DOCK9, DST, DYNC2I1, EEF2K, EHBP1, ELF2, ERC2, ERCC6L2, ETV6, FAM120B, FARP1, FERMT1, FGF12, FGF14, FILIP1L, FKBP5, FMNL3, FOXJ3, FRMD4A, GABRB1, GLG1, GNA12, GNG7, GOLM2, GPC6, GPI, GPNMB, GPR158, GRIK3, GSG1L, GTF2IRD1, HDAC4, HECTD4, HECW1, HIF3A, HIP1, HMGN1, IGF1R, IGSF9B, ITGA8, ITM2B, KALRN, KAT2B, KCND3, KCNIP1, KCNMA1, KCTD3, KIAA1217, KIAA1958, KLHL1, KMT2C, L3MBTL4, LIMD1, LPP, LRRFIP1, LRRN1, LUZP2, MACF1, MACROD2, MAPK10, MAPT, MARCKS, MATN2, MCF2L2, MEGF11, MGLL, MGST1, MKLN1, MMD2, MROH9, MSI2, MSRA, MT-CO1, MT-CO2, MT-CO3, MT-CYB, MT-ND1, MT-ND3, MT-ND4, MYO9A, MYO9B, NALCN, NAV2, NCOA1, NEBL, NFASC, NKAIN3, NOS1, NOVA1, NPAS2, NPAS3, NRCAM, NRG3, NT5E, NTRK3, OLIG1, OLIG2, OMG, P2RX7, P2RY14, PARD3, PCNX2, PDE5A, PDGFRA, PDZD2, PHACTR3, PHC2, PHLDB1, PIGC, PIP4K2A, PITPNC1, PLPP4, PNISR, PPP2R5C, PREX1, PRKCA, PRRC2B, PRRC2C, PTN, PTPRE, PTPRJ, PYGL, RAB10, RAB11A, RAB3IP, REDIC1, RERE, RHOBTB3, RNF157, RPS6KA2, RXRA, S100B, SAMD4A, SAMHD1, SCAPER, SCRG1, SGCD, SGIP1, SHOC1, SIPA1L3, SLC1A1, SLC24A2, SLC35D4, SLC9A9, SORBS1, SORCS1, SPIDR, SPOCK1, SREBF2, ST6GAL1, STAT3, STAT5B, STXBP5L, SUMF1, SYN3, SYNE1, TANC1, TIAM1, TIAM2, TMEM132B, TMEM132C, TNIK, TNKS, TNRC6B, TNRC6C, TPST1, TRIM9, TRIO, TTC6, UBASH3B, UBE4B, UBR5, WWP2, ZBTB16, ZDHHC14, ZFHX3, ZFPM2, ZHX2, ZMIZ1, ZNF292, ZNF608

Column: media-17.xlsx-SuppTable14a_TCell_findMarker-Gene
Genes (297): ABCC1, ABHD2, ABR, ACTB, ADAM23, ADCY7, ADGRG1, ADGRG5, AGK, AGPAT4, AKNA, ALG9, ALPK1, ANAPC11, ANK3, ANKRD55, ANKZF1, AOAH, AREG, ARHGAP15, ARK2C, ARL4C, ATIC, ATP8B4, ATXN1, AUTS2, BACH2, BAG3, BCL2, BNC2, BTG1, C1orf21, CAMK4, CARD11, CBR3, CCR7, CD244, CD247, CD300A, CD38, CD55, CD7, CDC14A, CEMIP2, CEP78, CHCHD6, CHST2, CLIC3, CMTM8, CMTR2, CNOT6L, COX7A2L, COX8A, CPT1A, CREM, CRYBG3, CSGALNACT1, CTBP2, CTSW, CUBN, CX3CR1, CYRIB, DDIT4, DIP2A, DOCK5, DTHD1, EDA, EFHD2, EIF4G3, EPB41L4A, EPDR1, FAAH2, FAM13A, FAM241A, FANCI, FASTKD2, FCER1G, FCGR3A, FCHO2, FCRL3, FGFBP2, FGR, FHIT, FIRRM, FLNA, FNDC3B, FOSL2, FOXK1, FOXP1, FURIN, FYN, GFOD1, GK5, GLIS3, GNAL, GNAQ, GNG2, GNLY, GNPTAB, GOLIM4, GREM2, GSAP, GZMB, GZMH, HAVCR2, HIP1, HIPK2, HIVEP3, HSH2D, HSPD1, IFITM2, IGF1R, IGFBP7, IL11RA, IL18RAP, IL2RA, IL2RG, IL6R, IL6ST, IL7R, INPP4B, ITGA1, ITGA6, ITGAM, ITGAX, ITGB2, ITK, IVNS1ABP, JAK3, JAZF1, KLF7, KLRC2, KLRD1, KLRF1, L3MBTL4, LDB2, LDLRAD4, LEF1, LGR6, LIAT1, LINGO2, LMNB1, LPCAT1, LPCAT4, LYN, LYST, MAML2, MAN1A1, MAP3K8, MAST3, MBNL1, MCL1, MCTP2, MCUR1, METRNL, MEX3C, MMS19, MRPL27, MSANTD4, MTR, MTSS1, MXD1, MYBL1, MYO1F, MYOM2, N4BP2, NBPF15, NCALD, NCAM1, NCR1, NELL2, NFIA, NFKBIB, NFU1, NKG7, NPC1, NUMBL, NUP155, OSBPL5, PAG1, PALLD, PARP8, PDE3B, PDE4D, PDGFD, PELI1, PFN1, PHTF2, PLAAT4, PLAC8, PLCG2, PLCL1, PLEK, PLEKHA2, PLEKHG3, POLR2A, POM121, PPM1L, PRF1, PRKACA, PRKCA, PRKCH, PRKD3, PRR5L, PRSS23, PSMA1, PTPN12, PTPN13, PTPRC, PTPRJ, RAP1GAP2, RASGRF2, RASSF3, RASSF4, RBMS1, RESF1, RHBDF2, RHOBTB2, RIN3, RNF145, RNF157, RPL19, RPL3, RPLP2, RPS23, S1PR5, SAMD9, SCD5, SCLT1, SCML1, SELL, SERINC5, SESN3, SETBP1, SETD1A, SGPP2, SH2D1B, SH2D3A, SIGLEC7, SLC15A4, SLC22A15, SLC44A5, SLC7A6, SLFN13, SNX9, SORL1, SOX13, SPON2, SSBP2, ST3GAL4, ST8SIA6, SUGP2, SYK, SYNE1, SYTL3, TAF4B, TAFA1, TBC1D4, TBR1, TBX21, TBXAS1, TCF25, TCF7, TERF1, TESPA1, TFDP2, TGFBR3, THEM4, THEMIS, THEMIS2, TIAM1, TLE1, TMEM71, TNFRSF1B, TOGARAM2, TPCN1, TRABD2A, TRMT5, TRUB1, TSHZ2, TSPAN5, TTC38, TTC39C, TXK, TYROBP, URB2, USP10, VAMP8, VAV3, VPS37B, WDR45B, WIPI1, YES1, ZBTB16, ZBTB20, ZEB2, ZNF516
